Gene lists read by software from the paper's tables and supplementary files (Rummagene). Names were converted to human gene symbols, whatever the organism studied; row order is not kept.

Genes (7): CRISP2, HEATR5B, NFIA, PAM, PIK3R1, RNF207, UBE2A
Column: v1.xml-TABLE_1-Gene

Paper: PMC11843574
